Paper: PMC11514063
Gene lists read by software from the paper's tables and supplementary files (Rummagene). Names were converted to human gene symbols, whatever the organism studied; row order is not kept.

Column: bbae525.nxml-Table_2-Knock-out_Genes; supplementary_materials_bbae525.pdf-4-Knock-out_Genes
Genes (10): AKT1, AKT2, AURKB, CTSK, EGFR, HDAC1, MTOR, PIK3CA, SMAD3, TP53
